Gene lists read by software from the paper's tables and supplementary files (Rummagene). Names were converted to human gene symbols, whatever the organism studied; row order is not kept.

Genes (1900): A2ML1, AACS, AAK1, ABAT, ABCA3, ABCB10, ABCB11, ABCC2, ABCC8, ABHD10, ABHD13, ABHD15, ABHD6, ABHD8, ABT1, ABTB2, ABTB3, ACACB, ACADS, ACAP3, ACAT1, ACKR5, ACO1, ACSF2, ACSL1, ACSL5, ACTN2, ADAM11, ADAM30, ADAMTS10, ADAP1, ADAR, ADARB2, ADAT1, ADCY5, ADCY7, ADCY9, ADGRA2, ADGRB1, ADGRD1, ADGRG7, ADIG, ADORA2A, ADRA2B, ADSS2, AFF3, AGPAT4, AGR2, AHCY, AIM2, AIP, AKAP1, ALAD, ALDOA, ALG14, ALK, ALKBH5, ALOX12, ALOX15, ALOX5, ALOX5AP, AMOTL1, AMOTL2, ANGPT1, ANGPT4, ANK3, ANKFY1, ANKLE2, ANKRD11, ANKRD22, ANKRD24, ANKRD29, ANKRD33B, ANKRD46, ANKRD9, ANKS1A, ANKS3, ANTXR1, ANXA4, AOAH, AP1S1, AP2A2, AP3B1, AP4S1, APC, APOBR, APOC2, APOC3, APOD, APOL6, APOM, AQP1, AQP2, ARAP1, ARF3, ARF5, ARFGEF2, ARHGAP1, ARHGAP10, ARHGAP15, ARHGAP18, ARHGAP21, ARHGAP22, ARHGAP31, ARHGAP45, ARHGDIA, ARHGEF10, ARHGEF12, ARHGEF16, ARHGEF17, ARID3A, ARID3B, ARID5A, ARID5B, ARL2, ARL8A, ARMC2, ARMH1, ARPC1B, ARPP19, ARRDC5, ARSG, ASAP1, ASCC1, ASGR1, ASIP, ASPRV1, ASPSCR1, ASTL, ATAD2B, ATAD3C, ATAT1, ATG4D, ATL3, ATN1, ATP10A, ATP6V1B2, ATP6V1C1, ATXN7L1, AVIL, AZU1, B3GALNT2, B3GALT4, B3GNT2, B3GNT7, B3GNT8, B4GALNT3, B4GALT2, B4GALT5, BAHCC1, BAHD1, BAIAP2L1, BAIAP3, BASP1, BATF, BAZ1B, BBS1, BCAN, BCL2, BCL3, BCL7C, BCL9, BFSP1, BGLAP, BHLHE40, BIK, BIN2, BIN3, BLK, BNIP3, BORCS5, BRAF, BRD1, BRF1, BRICD5, BRINP2, BRSK2, BSN, BTBD10, BTBD18, BTBD19, BTBD2, BTG2, BUB1, C11orf24, C11orf42, C12orf43, C18orf32, C1QL3, C1orf159, C1orf174, C1orf21, C1orf216, C2orf66, C2orf81, C3orf22, C5AR2, CA6, CABIN1, CABLES2, CACHD1, CACNA1B, CACNA2D4, CALCOCO2, CALHM1, CALHM3, CALM2, CAMK1G, CAMKMT, CAMP, CAMSAP2, CAMTA1, CAPG, CAPN1, CAPN12, CARD11, CARMIL1, CARS2, CASR, CASTOR1, CATSPERQ, CBFA2T3, CCDC102A, CCDC116, CCDC12, CCDC141, CCDC146, CCDC149, CCDC150, CCDC159, CCDC170, CCDC40, CCDC47, CCDC57, CCDC85C, CCDC88B, CCDC88C, CCDC92, CCL16, CCL19, CCL22, CCL26, CCL27, CCL8, CCNF, CCNP, CCNY, CCR1, CCR7, CCSER2, CD101, CD160, CD180, CD19, CD2, CD2AP, CD300LB, CD38, CD48, CD5, CD72, CD81, CD84, CDA, CDC37, CDC42BPB, CDC42BPG, CDC42EP2, CDH11, CDH15, CDH22, CDHR2, CDK2AP2, CDKAL1, CDYL2, CEACAM16, CEACAM4, CEACAM6, CEACAM8, CEBPB, CEBPE, CECR2, CELF1, CELF3, CELF6, CEP104, CEP41, CEP72, CERS6, CFAP20, CFAP20DC, CFAP251, CFAP410, CFAP46, CFAP53, CFAP92, CFAP97, CGN, CHCHD5, CHCT1, CHI3L1, CHMP7, CHRNA6, CHST11, CHST15, CHSY1, CIB1, CIB3, CIBAR1, CIBAR2, CIMIP2A, CIROZ, CIT, CLASRP, CLCN1, CLEC16A, CLEC4E, CLIC1, CLMP, CLN8, CLNK, CLPB, CLPS, CLPTM1L, CLRN2, CMC1, CMIP, CMTR1, CNIH2, CNPY3, CNTNAP1, COA1, COL16A1, COL17A1, COL20A1, COL23A1, COL4A1, COL5A1, COL7A1, COL8A2, COL9A2, COMMD10, COPG1, COPRS, COPZ1, COQ8A, CORO1C, CORO2B, COTL1, CP, CPEB3, CPEB4, CPM, CPNE2, CPNE5, CPNE6, CPNE9, CPQ, CPSF3, CPSF4L, CPSF6, CPT2, CRADD, CREB3L1, CREB3L2, CRIM1, CRLF3, CRTAC1, CRYBB1, CRYL1, CSF1R, CSF2, CSF2RB, CSNK1G1, CSNK1G2, CTSG, CTSK, CTSZ, CUBN, CUL3, CUX2, CXCR5, CXXC4, CXXC5, CYFIP1, CYGB, CYP2S1, CYP2W1, CYRIA, CYTH3, D2HGDH, DAGLA, DAND5, DAPK2, DAPP1, DCAF4L1, DCAF5, DCDC2B, DCLK3, DCTN2, DCUN1D2, DCXR, DDAH2, DDB2, DDOST, DDX6, DENND1A, DENND1C, DENND2D, DENND3, DENND4B, DENND5A, DENND6B, DERA, DFFB, DHRS11, DHRS12, DHRS7, DHRS7C, DHX37, DIAPH3, DIDO1, DIP2C, DIPK1B, DLC1, DLEU7, DLL4, DNAAF5, DNAH10, DNAH17, DNAI1, DNAJB13, DNAJC11, DNAJC8, DNASE1L3, DNHD1, DNMBP, DOCK1, DOCK10, DOCK5, DOCK6, DOK1, DOK2, DOP1B, DOT1L, DPH1, DPP9, DPYSL2, DPYSL4, DPYSL5, DQX1, DRC9, DRG1, DRICH1, DUOX2, DUS2, DUSP14, DUSP16, DUSP22, DUSP29, DYNC1H1, DYNC1LI2, DYNC2I2, E2F1, EBF1, EBF3, ECE1, ECHDC3, EDEM1, EEFSEC, EEIG1, EEIG2, EEPD1, EFHB, EFHD2, EFNB2, EFR3A, EGFL8, EHBP1L1, EHD1, EHD4, EHF, EHMT1, EIF3A, EIF4EBP1, EIF5A2, EIPR1, ELANE, ELMO1, ELOVL1, ELOVL5, EMC1, EMP3, ENO1, ENTHD1, ENTPD7, ENTREP2, EP400, EPAS1, EPB41L4A, EPC1, EPC2, EPHA1, EPHA2, EPHA4, EPHB3, EPHB6, EPPK1, EPS15L1, EPS8L2, ERBB3, ERI1, ERICH1, ERN1, ESPNL, ESRRA, ESYT2, ESYT3, ETS1, ETV7, EVI5, EVL, EXD3, EXOC2, EXOC3, EXOC4, EXT1, EXTL3, F12, FAAP20, FADD, FAM107B, FAM120B, FAM131C, FAM13A, FAM171A2, FAM180B, FAM20C, FAM219B, FAM53B, FAM81B, FAM91A1, FAT1, FBF1, FBLN5, FBRSL1, FBXL18, FBXL20, FBXL22, FBXO10, FBXO46, FCER2, FCGBP, FEM1C, FER, FFAR3, FGD4, FGD5, FGF22, FHAD1, FHOD1, FIZ1, FLOT1, FLT3, FLVCR2, FMNL1, FMNL2, FOXB2, FOXK1, FOXK2, FOXN3, FOXP1, FRMD4A, FRMD5, FRY, FSCN1, FTH1, FTO, FTSJ3, FURIN, FUT1, FXYD4, FYCO1, FYN, G6PC1, GABARAP, GABBR2, GABRR2, GAL3ST1, GAL3ST2, GAL3ST4, GALM, GALNS, GALNT12, GALNT2, GALNTL6, GARIN2, GARRE1, GAS7, GATAD2A, GATAD2B, GCHFR, GCN1, GDPD5, GEMIN4, GET4, GGT1, GIGYF1, GJD2, GLI2, GLIS1, GLIS2, GLS, GMDS, GMPR, GNA12, GNAI2, GNB1, GNB3, GNG2, GNG7, GNL2, GNPDA1, GNPTG, GOLGA3, GOLIM4, GP1BA, GP5, GP9, GPAT4, GPATCH8, GPC6, GPD1, GPR132, GPR148, GPR151, GPR152, GPR37, GPR4, GPR55, GPR61, GPR65, GPR68, GPRIN2, GPSM1, GRAMD2A, GRAMD2B, GRAMD4, GRK2, GRK5, GRN, GSAP, GSDMD, GSE1, GSR, GSTO1, GTF3C1, GTPBP1, GULP1, GUSB, GXYLT2, GYG1, GZMB, H6PD, HAL, HAPLN4, HAUS6, HCN4, HDAC1, HDAC3, HDAC4, HECTD4, HEG1, HELZ2, HEPHL1, HERC1, HERPUD2, HEYL, HGFAC, HHIPL2, HID1, HIGD1C, HIP1, HIRIP3, HIVEP2, HK3, HLA-DMB, HLA-DOA, HLA-DOB, HLA-DQA2, HMGN4, HMHB1, HMOX1, HOXA11, HOXA4, HPCAL4, HPS4, HRC, HRK, HS6ST1, HSBP1, HSCB, HSPA12A, HSPA12B, HSPA1L, HSPG2, HTRA3, HTT, HUNK, HYAL2, IBA57, ICAM1, ICAM3, ICMT, IDNK, IDO1, IFITM1, IFNGR2, IFT140, IFT25, IGF1R, IGF2BP3, IGFBP5, IGSF9B, IL10RB, IL12A, IL19, IL1A, IL1R1, IL1R2, IL2, IL27, IL2RA, IL34, IL36A, IL36R, ILDR1, ING5, INHBC, INHBE, INPP5A, INPP5E, INTS1, INTS3, IPO9, IQSEC1, IRAK2, IRF2, IRF8, IRGC, IRS1, ISG20, ITGA11, ITGA5, ITGA9, ITGAE, ITGB2, ITGB7, ITPKB, ITPKC, ITPR3, ITPRIP, JAK3, JAM3, JAML, JARID2, JAZF1, JCAD, JPH3, JSRP1, KAT6B, KATNIP, KBTBD11, KCNE1, KCNG4, KCNK15, KCNK4, KCTD1, KCTD5, KDM1B, KDM4B, KIAA0513, KIAA1549L, KIAA1614, KIF13B, KIF21B, KIF22, KIF24, KIF5B, KIF7, KIFC1, KIN, KLF11, KLF13, KLF16, KLF3, KLF7, KLHDC10, KLHL21, KLHL26, KLHL29, KLHL3, KLHL33, KLHL36, KLK14, KNOP1, KRT16, KRT17, KRT7, KRT85, KRTAP19-4, KRTAP2-4, KRTAP5-9, KRTDAP, KSR1, KXD1, LAG3, LAMC3, LAPTM5, LARP4B, LARS2, LASP1, LBH, LCK, LCN10, LCN8, LCP2, LDLR, LDLRAD2, LDLRAP1, LEFTY2, LENG8, LETM1, LFNG, LGALS3BP, LGALS4, LHFPL2, LIF, LIG1, LIMD1, LIMK2, LINGO3, LINGO4, LIX1L, LLGL1, LMAN1, LMF1, LMOD3, LMTK1, LMTK2, LOC728743, LONP1, LONP2, LOXL1, LOXL2, LOXL3, LPAR2, LPCAT1, LPIN1, LRFN1, LRG1, LRIG1, LRMDA, LRP1, LRP3, LRP5, LRPAP1, LRRC59, LRRC71, LRRC74A, LRRFIP1, LRRK1, LSG1, LSM4, LSM7, LSP1, LTC4S, LY6D, LY6G5C, LY6G6C, LY9, LYST, M1AP, MACF1, MACROD1, MAEL, MAFK, MAML1, MAML2, MAML3, MAN1A1, MAN2A2, MAN2B2, MAP1LC3B2, MAP2K1, MAP2K2, MAP3K13, MAP3K14, MAP3K6, MAP3K8, MAP7, MAPK8IP1, MAST1, MAST2, MAST3, MATN1, MBD3, MBD6, MBTPS1, MCCC1, MCM2, MCU, MDC1, MDFI, MDGA1, MDN1, MED20, MED27, MEF2C, MEF2D, MEFV, MEGF6, MEPCE, METAP1D, METRNL, METTL22, METTL24, MGAT3, MGAT5, MICA, MICAL2, MICALL2, MICB, MIOX, MISO1, MLLT1, MLST8, MLXIP, MMD, MMP17, MMP19, MNDA, MOB1B, MOB3A, MOB3B, MORC3, MORN1, MORN3, MPG, MPL, MPP7, MR1, MRC2, MRGPRD, MRM3, MRO, MRPL23, MRPS15, MRTFA, MSH2, MSX2, MT2A, MTA1, MTF1, MTHFD1L, MTSS2, MTURN, MUC2, MUCL3, MVB12B, MYADM, MYBPHL, MYCBP2, MYEOV, MYH10, MYH3, MYL3, MYLK2, MYLK3, MYLK4, MYO16, MYO1A, MYO1F, MYO1H, MYO5C, MYORG, N4BP1, N4BP3, NAA15, NAA25, NAA35, NACC1, NACC2, NADK, NADSYN1, NAGLU, NAMPT, NAPSA, NAT14, NAV1, NAXD, NCAPD2, NCLN, NDUFA12, NDUFA6, NDUFAF6, NDUFC2, NDUFS6, NEDD9, NEIL1, NEK7, NELFCD, NEU1, NEURL3, NFKBIE, NFS1, NFXL1, NGFR, NHLH1, NHSL3, NIBAN1, NINJ2, NKD2, NKPD1, NLGN2, NLRC3, NLRC5, NMUR1, NOB1, NOC2L, NOCT, NOD2, NOLC1, NOP14, NOP53, NOSIP, NOTCH1, NOTCH2, NOTCH3, NOTCH4, NOX3, NPC1, NPEPL1, NPFF, NPHP4, NPLOC4, NPM3, NQO2, NR1D1, NR5A1, NRBP2, NRF1, NRM, NSMCE1, NSMCE2, NT5DC3, NT5E, NTAN1, NTHL1, NTN1, NUB1, NUCLEOLIN, NUDCD3, NUGGC, NUMBL, NUP153, NUP210, NUP85, NUP93, NUS1, OAT, ODAD2, ODAD4, OGFOD2, OIT3, OLFM2, OLFM4, OLFML2B, OPLAH, OR10P1, OR2T33, OR3A2, OR4D2, OR52K2, OR6M1, ORAI1, OSBPL10, OSBPL6, OTUB2, OXNAD1, OXT, OXTR, P2RX1, P2RX3, P2RX7, P4HA3, P4HB, PACC1, PACS1, PACSIN1, PADI2, PADI3, PADI4, PAG1, PANK3, PAPSS1, PAQR8, PARD3, PARM1, PARP16, PASK, PATL2, PCED1B, PCGF3, PCIF1, PCMTD1, PCNT, PCNX2, PCOLCE, PCSK5, PCYT1A, PDCD1, PDCD11, PDE11A, PDE4D, PDE4DIP, PDE6A, PDGFRB, PDIA6, PDXK, PEA15, PEAK3, PELI2, PER2, PEX14, PFKFB3, PFKFB4, PFKP, PGBD5, PGLYRP4, PGPEP1, PGS1, PHETA1, PHF20, PHLDB3, PHRF1, PHYKPL, PI4KB, PIEZO1, PIGL, PIGR, PIK3AP1, PIK3C2B, PIK3CD, PIK3R1, PIK3R5, PIM3, PIP4K2A, PIP4P2, PIP5K1C, PITPNA, PITPNM2, PKNOX2, PLA2G15, PLCH1, PLCH2, PLEKHA2, PLEKHA7, PLEKHG1, PLEKHG4B, PLEKHG6, PLEKHG7, PLEKHM2, PLEKHO1, PLEKHO2, PLGRKT, PLIN4, PLPBP, PLPP7, PLPPR3, PLSCR1, PLXDC2, PLXNA2, PLXNB2, PLXNC1, PLXND1, PNMA8B, PNPLA5, PODN, POLE, POLG2, POLR2C, POLRMT, POM121L2, POR, POU2F2, PPARGC1B, PPFIBP2, PPM1F, PPM1H, PPP1R12C, PPP1R27, PPP1R9B, PPP2R2A, PPP2R2C, PPP4R3A, PPP6R2, PPTC7, PRAM1, PRDM11, PRDM2, PRDM6, PREP, PREX1, PRICKLE4, PRKAG2, PRKCA, PRKCE, PRKCZ, PRKD3, PRKRIP1, PRM3, PROKR1, PRORP, PROSER2, PROX1, PRPF6, PRPF8, PRPSAP1, PRRC2A, PRRT2, PRRX2, PRSS36, PRSS8, PRTFDC1, PRTN3, PSCA, PSMB7, PSTPIP1, PTCRA, PTDSS2, PTEN, PTGER1, PTGER4, PTGFRN, PTGIR, PTK6, PTPN14, PTPN6, PTPRCAP, PTTG1IP, PTX4, PXDC1, PXDN, PXMP2, PYM1, QDPR, QPCT, QSOX2, QTGAL, QTRT1, R3HDM2, RAB11FIP4, RAB15, RAB19, RAB20, RAB32, RAB37, RAB3IL1, RAB40C, RAB7A, RAC2, RAD51B, RAD52, RAD9A, RADIL, RAET1G, RAI1, RALB, RALGAPA2, RALGDS, RAMP3, RAN, RANGAP1, RARG, RARRES2, RASA3, RASAL1, RASGEF1A, RASSF3, RASSF4, RAVER1, RBBP5, RCAN2, RCBTB2, RCOR1, RCSD1, RDH5, RELB, REXO1, RFT1, RFTN1, RFX8, RGCC, RGS14, RGS16, RHBDF1, RHOG, RHOU, RIBC2, RIC8B, RIN2, RIN3, RINL, RIPOR3, RNASE10, RNASE2, RNASE7, RNF114, RNF122, RNF130, RNF141, RNF144A, RNF149, RNF157, RNF166, RNF167, RNF183, RNF208, RNF217, RNF222, RNF44, RNPEP, ROGDI, ROPN1L, RPA1, RPH3AL, RPN1, RPRD1B, RPS18, RPS6KA1, RPS6KA2, RPS9, RRAGC, RRAS, RRM2, RRM2B, RSPRY1, RTN4RL2, RTP3, RTP5, RUNX3, RUVBL1, RXRA, RXRB, RYBP, S100A2, S100A3, S100A5, S100A7A, S100A8, S100A9, S100B, S100P, SAC3D1, SAFB2, SAG, SALL2, SAMD10, SAMD3, SAMD4B, SAMD7, SAMM50, SAP25, SATB1, SAXO1, SAYSD1, SBF1, SBF2, SBNO2, SCAF1, SCAF8, SCAMP2, SCAP, SCARB2, SCFD2, SCIMP, SCN8A, SCOC, SCRT1, SDC4, SDCCAG8, SDK2, SEC14L2, SEC16A, SEC16B, SEC61A1, SECTM1, SEL1L3, SELPLG, SEMA3C, SEMA4B, SEMA5B, SEMA6B, SERINC5, SERP2, SERPINB13, SERPINE3, SERPINF1, SERPINH1, SERTAD2, SESN1, SETD1A, SETD1B, SETD7, SFSWAP, SFT2D3, SFTPD, SGK1, SGMS1, SH2B2, SH2B3, SH2D6, SH3BP2, SH3BP4, SH3BP5, SH3BP5L, SH3GL1, SH3GLB1, SH3PXD2A, SH3PXD2B, SH3RF1, SH3RF3, SHANK3, SHLD1, SHROOM3, SIK3, SIN3B, SKI, SKIC2, SLAMF1, SLAMF6, SLC11A1, SLC12A7, SLC16A13, SLC16A3, SLC19A1, SLC1A2, SLC1A7, SLC20A1, SLC22A15, SLC25A10, SLC25A18, SLC25A22, SLC25A30, SLC25A40, SLC25A47, SLC26A8, SLC2A1, SLC2A12, SLC2A5, SLC35B4, SLC35F3, SLC35F6, SLC36A1, SLC37A1, SLC38A12, SLC38A9, SLC41A1, SLC43A2, SLC44A4, SLC45A1, SLC45A4, SLC49A3, SLC4A11, SLC4A2, SLC4A5, SLC51A, SLC5A2, SLC60A1, SLC68A1, SLC7A1, SLC7A11, SLC7A14, SLC7A5, SLC9A1, SLC9D1, SLCO4A1, SLF1, SLIT1, SLX9, SMAD3, SMAD7, SMCHD1, SMCO4, SMIM24, SMO, SMPD3, SNAP47, SNAPC5, SND1, SNN, SNORC, SNRPA, SNX25, SNX27, SNX29, SNX33, SOAT2, SOD3, SORCS2, SORL1, SOST, SOX13, SP140L, SP6, SPACDR, SPARC, SPIDR, SPIN1, SPINDOC, SPIRE2, SPMIP10, SPMIP3, SPNS2, SPNS3, SPOCD1, SPRED2, SPSB1, SPTB, SPTBN1, SPTBN2, SPTBN5, SPTLC3, SRC, SRCIN1, SRF, SRGN, SRSF7, SSH2, SSU72, SSUH2, ST14, ST3GAL4, ST6GALNAC1, ST8SIA6, STAB1, STAC2, STAMBPL1, STARD10, STARD3NL, STARD5, STAT5A, STIMATE, STING1, STIP1, STK10, STK11, STK32B, STK32C, STK38L, STK39, STKLD1, STX18, STX7, SUB1, SUGCT, SULT6B1, SUMO3, SUN2, SUSD2, SUSD6, SYNE3, SYNGAP1, SYNGR3, SYNJ2, SYNPO, SYNPO2, SYNPO2L, SYT12, SYT17, SYT7, SYT8, SYTL3, TAF1D, TAF4, TAL2, TANC2, TAS1R2, TAX1BP3, TBATA, TBC1D1, TBC1D10C, TBC1D16, TBC1D22A, TBC1D22B, TBC1D4, TBC1D9, TBCB, TBCD, TBKBP1, TBL1XR1, TBR1, TCAP, TCEA3, TCF7, TECPR1, TECPR2, TECR, TENT5B, TENT5C, TERF2, TERF2IP, TEX12, TEX2, TEX26, TEX30, TFF1, TFR2, TG, TGFBR3, THEM5, THEM6, THRSP, TIAM1, TICRR, TIFA, TIGD2, TIGD3, TIMP2, TK2, TKFC, TLDC2, TLE2, TLN2, TLR9, TM4SF1, TM4SF19, TM7SF3, TMEM123, TMEM126A, TMEM131, TMEM132E, TMEM150B, TMEM154, TMEM156, TMEM163, TMEM167B, TMEM175, TMEM181, TMEM184A, TMEM201, TMEM217, TMEM233, TMEM234, TMEM243, TMEM256, TMEM266, TMEM33, TMEM40, TMEM45A, TMEM53, TMEM63A, TMTC2, TMX1, TNF, TNFAIP8, TNFRSF10A, TNFRSF10C, TNFRSF11A, TNFRSF13B, TNFRSF13C, TNFRSF1A, TNFRSF1B, TNFRSF21, TNFRSF9, TNFSF10, TNIP1, TNRC18, TNS1, TNS3, TNXB, TOGARAM2, TOLLIP, TOP1MT, TOPAZ1, TOR1A, TOX, TP53INP2, TP73, TPCN2, TPRA1, TPRG1, TPSAB1, TPST1, TRA2B, TRABD, TRAF1, TRAF2, TRAF3IP3, TRAM2, TRAPPC12, TREM1, TRERF1, TRIB1, TRIB3, TRIM15, TRIM22, TRIM26, TRIM27, TRIM35, TRIM40, TRIM47, TRIM56, TRIM59, TRIM71, TRIM8, TRIO, TRIP10, TRNP1, TRPM2, TRPM5, TRPM6, TRPV3, TRRAP, TSBP1, TSNARE1, TSPAN18, TSPAN2, TSPAN32, TSPAN33, TTBK1, TTC19, TTC22, TTC36, TTC38, TTC39C, TTC7A, TTC7B, TTF1, TTLL3, TTLL4, TTYH3, TUBA4A, TUBB, TUBGCP2, TULP1, TWF2, TXNDC11, UBASH3B, UBE2F, UBE2N, UBE2O, UBR2, UBR4, UBR5, UCK2, UCN2, UCP2, UGCG, UGT8, UNC119B, UNC5B, UNC93B1, UNKL, UPF1, UQCRH, UROS, USHBP1, USP22, USP3, USP34, USP35, USP40, USP53, USP7, UTP23, UTP4, UVSSA, UXS1, VAC14, VANGL2, VARS1, VASP, VAT1, VAV3, VENTX, VGLL4, VIPR2, VIT, VKORC1L1, VMP1, VPS18, VPS25, VPS26B, VPS37B, VPS4A, VPS52, VPS53, VTI1A, VTI1B, VWA3B, VWA5B1, VWA7, VXN, WDFY1, WDR20, WDR27, WDR33, WDR37, WDR45B, WDR70, WDR86, WDR88, WDR90, WIPI1, WNT4, WNT5A, WNT5B, WNT8A, WRAP73, WWC2, WWOX, XRRA1, XXYLT1, XYLT1, YJU2B, YPEL2, YWHAG, YWHAQ, ZAP70, ZBTB12, ZBTB38, ZBTB46, ZBTB47, ZBTB48, ZBTB7A, ZBTB7B, ZBTB8A, ZC2HC1B, ZC3H11A, ZC3H12A, ZC3H18, ZC3H3, ZCCHC14, ZCCHC24, ZDHHC17, ZDHHC2, ZFAND2A, ZFAND2B, ZFPM1, ZFR, ZFR2, ZFYVE28, ZGLP1, ZHX2, ZMIZ1, ZMYND10, ZNF106, ZNF136, ZNF148, ZNF19, ZNF212, ZNF215, ZNF217, ZNF256, ZNF319, ZNF366, ZNF423, ZNF425, ZNF469, ZNF48, ZNF516, ZNF526, ZNF574, ZNF608, ZNF609, ZNF629, ZNF672, ZNF687, ZNF689, ZNF7, ZNF710, ZNF775, ZNF783, ZNF786, ZNF791, ZNF827, ZNF853, ZNFX1, ZNHIT1, ZNRF1, ZP1, ZSCAN16, ZSCAN25, ZSCAN5B, ZSWIM4, ZSWIM6, ZSWIM8, ZZEF1
Column: 41467_2022_33093_MOESM4_ESM.xlsx-Supp_Data_4-Unnamed_13
Caption: the ARIC study cohorts (1897 AA and 758 EA participants). Approximately 66% (4912/7422), 84% (**3**)  Supplementary Data 1-9

Genes (807): AANAT, ABHD15, ABHD16B, ABTB2, ABTB3, ACAP1, ACOX2, ADAP1, ADCY4, ADCY9, ADGRA1, ADORA2B, AGO4, AKNAD1, ALDH3B1, ALKAL2, AMN, AMOTL2, ANKDD1A, ANKRD11, ANKRD28, ANKRD33B, ANKRD44, ANKS1A, ANP32B, ANTXR2, AOAH, APOL6, AQP5, ARG2, ARHGAP15, ARHGAP18, ARHGAP20, ARHGAP27, ARHGAP35, ARHGEF10, ARHGEF19, ARHGEF26, ARHGEF3, ARL4C, ARNT2, ARRDC5, AS3MT, ASAP1, ASB2, ASCL2, ASGR1, ATG16L2, ATOH8, ATOSA, ATOX1, ATP10A, ATP13A4, ATP5MC2, ATP6V0D1, ATP9A, B4GALT7, BAHCC1, BAIAP2L1, BATF3, BBS2, BCAT1, BCL3, BCL6, BCL7C, BCL9, BEST4, BFSP1, BHLHE41, BICRA, BIK, BLTP2, BLVRA, BMAL2, BMPR1A, BTBD16, C12orf43, C1QL4, C1orf21, C2CD2, C2orf80, C8orf58, CACNB3, CALHM1, CALHM3, CALM1, CAMTA1, CAPG, CAPZB, CARD11, CARMIL2, CBFA2T3, CCDC6, CCDC85B, CCDC85C, CCDC88B, CCDC88C, CCDC92, CCDC9B, CCL26, CCN1, CCR1, CCSER1, CD177, CD3E, CD48, CDC42BPG, CDC42EP1, CDH1, CDH15, CDH2, CDK19, CDK4, CENPV, CEP112, CERS4, CETP, CFAP251, CFAP45, CFAP91, CHD1L, CHD5, CHMP4C, CHN2, CHST11, CHST13, CIBAR2, CILP, CLDN15, CLEC3B, CLMP, CLSTN2, CMIP, CMTM8, CMYA5, CNIH2, CNKSR3, CNOT12, CNTNAP1, COL18A1, COL23A1, COL26A1, COL4A1, COL5A1, COPZ2, CORIN, COTL1, COXFA4L2, CPA2, CPEB4, CPM, CPNE2, CPNE3, CPNE5, CPQ, CPXM1, CRB2, CRIM1, CROCC, CRYBA4, CSRNP1, CST9, CTSZ, CXCL5, CYP1B1, CYRIA, DAB2IP, DAGLA, DBH, DCBLD1, DCHS1, DCPS, DEFB124, DENND2D, DENND5A, DHCR24, DHRS3, DHX29, DLEU7, DNAH10, DNAH17, DNAI2, DNAJB6, DNAJC5, DOCK10, DOCK2, DOK2, DPF2, DPF3, DPP4, DPYSL3, DRD4, DSCAML1, DUSP14, DUSP5, DYNC2I1, EBF1, EEIG1, EEPD1, EFEMP2, EHD4, ELFN1, ELK3, ELMO1, EMILIN2, EML5, ENO1, ENOX1, EPHX1, ERGIC1, ERICH1, ERMP1, ERO1B, ESPNL, ESYT3, ETS2, ETV6, EVA1B, EVPL, EXT1, EZH1, FA2H, FADS2, FAM110B, FAM135B, FAM171B, FAM219B, FAM234B, FAM53B, FAM91A1, FARP2, FAT1, FBXL18, FBXL7, FBXO27, FCRLB, FDFT1, FGF17, FGF2, FGF20, FLI1, FNDC3A, FOXI2, FOXK1, FOXP1, FRRS1, FSCN1, FSTL1, FTH1, FTO, G2E3, GALM, GALNT2, GAS2L2, GAS2L3, GAS7, GASK1A, GATA2, GBGT1, GDPD5, GGA2, GIMAP4, GLI3, GLIS3, GMDS, GMPR, GNA12, GNG11, GNG2, GNG8, GNMT, GNPTAB, GOLGA3, GPR37, GPR65, GPR68, GPX7, GRB10, GRID2IP, GRK5, GRK7, GSAP, GSDMD, H3-3B, HAL, HAPSTR1, HDAC4, HELZ2, HEPHL1, HIF3A, HLCS, HMGN4, HMHB1, HOXA10, HOXA4, HOXA7, HOXB2, HOXB3, HOXB7, HOXD9, HPCAL1, HPS6, HRCT1, HS6ST1, HSD11B2, HSPG2, HTRA3, HTT, ICAM5, IGDCC3, IGF1R, IGFBP4, IKZF1, IL17C, IL2RA, INPP5A, INPPL1, INTS15, IPO11, IQGAP2, IQSEC1, IRF1, IRF2, IRS2, ISCA1, ISG20, ITGA9, ITM2B, ITPKB, ITPKC, JAZF1, KANK2, KBTBD11, KCNIP1, KCNN1, KCNS1, KCTD12, KDM1B, KIF19, KIF26B, KLF11, KLF14, KLF7, KLF9, KLHDC8B, KLHL25, KLHL26, KLHL29, KLHL6, KLRK1, KNDC1, KRT1, KRT83, LAPTM4B, LASP1, LCT, LDB1, LDLRAD3, LETM1, LFNG, LHFPL2, LIAT1, LIN9, LINGO3, LMO4, LMTK1, LOXL1, LOXL2, LPCAT1, LPIN3, LPP, LRP1, LRP6, LRRC1, LRRC56, LRRC8B, LRRK1, LRRN1, LSM4, LTBP1, LYPD6, LYSMD4, MACF1, MACROD1, MACROH2A1, MAFA, MAML3, MAN1C1, MAN2A2, MAP3K13, MAP3K5, MAP6D1, MAPK11, MAPK13, MAST3, MCF2L, MCOLN3, MCPH1, MCTP1, MEGF10, METAP1D, METRNL, METTL24, MGARP, MGAT5, MGMT, MICAL2, MIEF1, MLNR, MMACHC, MMP14, MMS19, MPP4, MRPL16, MRPL23, MSH2, MT2A, MTHFD1L, MTSS1, MTSS2, MUC2, MVB12B, MXD4, MYCN, MYLK4, MYO16, MYO3A, MYPOP, MYT1L, NAB2, NADSYN1, NAP1L4, NAV1, NBAS, NDFIP1, NEURL1B, NFATC2, NFIX, NID2, NINJ2, NIPAL2, NIT2, NLRP6, NMBR, NODAL, NOTCH1, NOX3, NPBWR2, NPTXR, NR2F6, NTN1, NUAK2, NUDT18, NUP93, OAF, OAT, OBSCN, OCLN, OLFML3, OR6M1, OR6S1, OTUB2, OXT, P2RX7, PACSIN1, PADI2, PAIP2B, PARP12, PCDH12, PCGF3, PCNX2, PDE1C, PDGFRB, PDLIM1, PDS5B, PDXK, PDXP, PDZD2, PELI2, PFKFB3, PGAM1, PGAP3, PGAP4, PHETA2, PHKG1, PI16, PIEZO1, PIGS, PIK3R2, PINK1, PIP4P2, PIP5K1B, PIWIL3, PKNOX2, PLBD1, PLCD1, PLCH2, PLCL2, PLD2, PLD4, PLD6, PLEKHA6, PLEKHA7, PLVAP, PLXNA2, PLXNA4, PLXND1, PNMA8B, PNRC1, POLR1E, POMT2, POU2F1, POU2F3, PPARGC1B, PPCDC, PPFIBP2, PPM1H, PPP1R14A, PPP1R16B, PPP2R2A, PPP2R3A, PPP3CC, PRICKLE1, PRKRIP1, PRPH, PRR15, PRSS23, PRTFDC1, PRXL2A, PTDSS1, PTGDR, PTGIR, PTMS, PXK, PYY, QTGAL, RAB11FIP4, RAB15, RAB17, RAB27B, RADIL, RAI1, RALA, RAMP3, RARRES2, RASA3, RASD1, RASSF2, RBM20, RBPJL, RCAN2, RCSD1, RDH5, REP15, RETREG1, RFLNA, RFTN1, RGS10, RGS14, RHOD, RIN1, RIN2, RIN3, RINL, RIPOR1, RIPOR2, RNASE2, RNASE6, RND2, RNF144A, RNF144B, RNF166, RNF220, ROBO4, ROR2, RPH3AL, RPS6KL1, RRAGD, RSPH1, RUBCNL, RUNX1, RUVBL1, S100A10, S1PR1, SART3, SBNO2, SCAP, SCIMP, SCMH1, SCUBE3, SDC3, SDK2, SELENOM, SEMA3C, SEMA3G, SEMA6A, SERGEF, SERPINB9, SERPINF1, SERPINH1, SETD7, SF3B5, SH2D4A, SH3BGRL3, SH3BP1, SH3BP4, SH3PXD2A, SH3PXD2B, SHROOM3, SIX5, SKI, SLC12A7, SLC12A8, SLC16A11, SLC16A7, SLC19A1, SLC20A2, SLC22A23, SLC22A5, SLC25A15, SLC25A29, SLC25A33, SLC2A1, SLC35F3, SLC35F6, SLC37A1, SLC41A1, SLC41A2, SLC43A1, SLC43A2, SLC45A3, SLC67A2, SLC7A7, SLC9B2, SLC9C1, SLITRK6, SMAD3, SMAD7, SMC1B, SMCO2, SMO, SMPD3, SMYD2, SMYD5, SNAI3, SNN, SNPH, SNX30, SNX4, SORL1, SORT1, SOX13, SOX18, SP4, SP6, SP7, SPAG17, SPATS2, SPEF1, SPIRE2, SPON1, SPTLC2, SPX, SSBP2, SSC4D, SSR1, ST6GALNAC1, ST8SIA5, STAG1, STARD10, STK24, STK32C, STK38L, STK39, STMN3, STOML1, STUM, STX6, STX7, SUSD1, SUSD6, SVIL, SYDE2, SYNJ2, SYT6, SYT8, SYTL3, TACC3, TAL1, TBATA, TBC1D1, TBC1D14, TBC1D16, TBC1D4, TBCB, TBCD, TBK1, TBKBP1, TBL1XR1, TBX10, TBX6, TCEA3, TCEANC2, TDRP, TECPR2, TFAP2E, THAP3, THSD7A, TIGD2, TIMP2, TLR5, TM7SF2, TMC8, TMCC2, TMEM120B, TMEM151B, TMEM184A, TMEM220, TMEM37, TMEM63A, TNFAIP8, TNIP1, TNN, TNR, TNS1, TNS3, TOP1MT, TOX, TPM4, TRABD, TRAF1, TRAF3IP3, TRAK2, TRAP1, TRIO, TRIP6, TRPM2, TRPM5, TRPS1, TSC22D1, TSPAN2, TTBK1, TTC22, TTC33, TTC7A, TTC7B, TTLL9, TXNRD1, UBE2QL1, ULBP1, ULK3, ULK4, UNC13D, UNC5B, UQCC4, USP10, USP24, USP47, UVRAG, UVSSA, VAMP5, VANGL1, VIPR1, VWA3B, VWA5B2, VWC2, WASHC4, WDR27, WDR88, WDR90, WLS, WNT11, WNT4, WNT5B, XKR5, XKR6, XXYLT1, XYLT1, YWHAG, ZAP70, ZBED3, ZBTB42, ZBTB46, ZBTB47, ZBTB48, ZC3H3, ZCCHC14, ZCCHC24, ZFHX3, ZFPM1, ZFYVE21, ZFYVE28, ZGLP1, ZMIZ1, ZNF19, ZNF366, ZNF429, ZNF487, ZNF496, ZNF575, ZNF608, ZNF609, ZNF783, ZNF791, ZNF792, ZNF853, ZNHIT2
Column: 41467_2022_33093_MOESM4_ESM.xlsx-Suppl_Data_7-Unnamed_12
Caption: the ARIC study cohorts (1897 AA and 758 EA participants). Approximately 66% (4912/7422), 84% (**3**)  Supplementary Data 1-9

Paper: PMC9468335 (part 2 of 3)
